Gene lists read by software from the paper's tables and supplementary files (Rummagene). Names were converted to human gene symbols, whatever the organism studied; row order is not kept.

Genes (7): FGF1, LATS1, LATS2, SAV1, STK3, TEAD1, YAP1
Column: dddt-19-569.nxml-Table_3-Protein

Paper: PMC11774276
